Paper: PMC11298922 (part 3 of 5)
Gene lists read by software from the paper's tables and supplementary files (Rummagene). Names were converted to human gene symbols, whatever the organism studied; row order is not kept.

Column: mmc5.xlsx-Core_gene_hs_GSE27651_p-ensembl_gene
Genes (1790): TAAR1, BMP8A, RB1, CENPE, EPPIN, CRHBP, MBL2, PCDHB1, SCN1A, PTPRC, LDLRAP1, SEC14L1, NELL1, GFRA3, SLC7A7, PPP1CA, CD84, BCL2, NCAPH, GPM6A, ISL1, SUGT1, PDCD6, MCM2, DDX11, TMEM37, FCGR2B, MTPN, GH2, TIPE2, ANO8, HELLS, HOXD10, AP3B1, THBS3, TFPT, TBCCD1, GLP1R, SERPING1, PCDH9, GCNT1, COL25A1, GSTA1, MPP1, VIT, TFRC, DBH, SLCO1C1, HBG1, PCDHB9, PLXNA4, SLC16A1, AURKB, SUSD5, ENPP3, BUB1, CYP3A4, KCNK2, GOLGA2, ERC2, MERTK, CCL19, CHRNA5, CYP1A1, RNF8, RIMS3, HAS1, SLC26A8, CENPF, GABRR2, STAR, PLXDC1, CTSZ, E2F3, RNF2, GJA1, ALOX15B, SLC30A10, TLR6, GNAO1, FERMT2, LRRC52, PSMD13, MME, ZNF207, ALYREF, PGLYRP4, MLH3, SERPINB9, HMMR, TIMP2, CD1D, GPR15LG, RAN, DUOX2, CLCA4, SPPL2B, PCSK5, CSNK2A2, LIN7A, RET, NR3C1, ACTR6, GYPC, GSK3B, NUP43, P2RY4, SWSAP1, KLHL41, ANO1, GRM1, USP47, IFNA14, CLEC12B, CDC25C, SFRP1, KCNG3, PDCD6IP, SMARCB1, TENM1, GABRG2, VIPR2, KIFC2, DEFB106A, RACGAP1, NPM1, ADAMTS3, BRS3, P2RX5, KATNBL1, LXN, RPAIN, CDCA5, SSPN, FUT4, LAMB4, ANKRD2, EML4, UVRAG, ROBO4, GABRA3, APBA1, BTNL8, MUL1, JUN, KPNA2, NPHS2, RSPO4, GRIA2, ORC5, DBF4, CDC7, TRPV5, KCNA4, CSF2RB, GRIN2C, PTGER4, SCN3A, BPIFA2, CLIC4, F11, RING1, CR1, CXCR3, IFNA4, SLAMF6, LAMA2, UNC119, FGF13, DMBT1, BARD1, CTLA4, TOPBP1, FSHR, ITGB6, PDCD1, JAK3, ARL2BP, HAND2, P2RX4, CUL4A, PCDH17, COL5A1, CYP3A5, GABRG3, BDKRB1, KCNS1, RAD50, GSTM3, GJA10, PORCN, HPSE, AP5Z1, PRF1, SCGB1A1, FKTN, PDS5A, PDCD4, GJB3, VWF, GNAI1, FBXO21, PIBF1, TRPC6, HDAC2, PDE3A, VWC2, DCAF16, CALM1, MYF6, GPR37, LTB4R2, NDNF, ITGB1BP2, MMP28, ANG, LGALS9, G6PC2, KCNQ3, EMILIN2, TACC3, OPRM1, IMPG1, IGSF21, KDR, TRAF1, STXBP4, SCN3B, FGF23, NIPBL, APOD, KCNMB1, FCER2, HEG1, LRRC4C, EPHA7, CCND1, TMOD2, S1PR1, TNFRSF11A, UPF1, GLMN, LRRC17, NFKB1, KIF3A, MISP, CALHM1, IL27RA, SEC13, HS3ST2, OSR1, ACKR2, BCCIP, ULBP3, UNC5D, TCF3, TRPC3, RAPGEF4, BCOR, TMEM176A, RANGAP1, HECW2, CLDN18, ZFPM1, CACNB4, CYBB, IGSF11, ITGB8, NPY5R, GJD3, IL18R1, EMILIN3, WDR82, IL2RA, CLEC2B, SHROOM4, RFX6, ANP32E, CSGALNACT1, JPH1, C4BPB, LEP, TRPM7, ESYT3, IL11, SELL, SLC8B1, PPP1CB, SFPQ, SERPINB4, HSPD1, KPNB1, IL17A, WWP1, TP53I3, CDH19, RIOK3, CAMK2D, DGKA, PCDH18, GFRA4, CHMP5, CRLF2, OBSL1, CASQ2, BAG6, NLGN2, PCOLCE2, RBPMS2, YWHAB, CDC34, RBBP7, LMO7, MAPK12, PRKG1, COL17A1, RSPH1, PDE2A, BAZ1A, CDH7, APOH, NTSR1, ITPR1, IL4, C8A, MAD2L1, ANKRD33, HAUS2, CLNK, CLSTN2, YY1, ANAPC15, PLK2, HVCN1, MYL1, NEDD1, COL21A1, C1S, KRAS, PTPRT, KCNA5, C1QTNF1, MAVS, MDM2, HSPB6, PROCR, OIP5, UTS2, GPR50, PDGFRA, MYH4, CCR8, PI16, FPR3, RAD1, CHRNA2, PRLR, MC5R, TLL2, HS3ST5, CHRAC1, HCN1, CHFR, AKAP13, CENPL, UNC13A, CHMP4C, HDAC4, SYNE1, NDC80, NR3C2, DAG1, CHRNA6, AVPR1B, CALR, MZT1, IL2RG, PLA2G2F, PADI2, CPA3, LPIN1, ENC1, FAM3D, CFHR4, PSRC1, HSD17B11, DCHS2, PTGES3, CD3E, DDN, MST1, S100A7, CTSS, MCOLN3, DLGAP5, STXBP2, RNF7, PAXIP1, UBQLN4, CCL23, KEAP1, CLDN19, KCNJ3, GATA5, KBTBD8, RNASE3, NR1H4, FGF7, CYP17A1, MNAT1, SFN, FLT1, PCDHAC2, CLDN20, ZSWIM6, ACTR3, ATF5, TAAR5, CXCL12, MLNR, CLTB, PCDHGB7, STAC, SRPX2, TLR7, KLHL42, CNR2, HMGB3, PKHD1, FLNA, IL2RB, ASPM, IL18, ITGA8, FOXF1, HRH2, NEK6, NABP2, COLEC11, ZP4, COL4A2, TOP1, LEF1, SDK2, HS3ST3A1, SLIT1, SEMA5A, ITGA1, CHRM2, C1RL, BCO2, CD244, TPR, PHF12, ANAPC11, SYCP2, MIS18BP1, PANX3, UBE2E1, TNFRSF12A, ADH1C, IL23A, TACR2, DPP4, EPX, FMR1, ATP7A, DTNA, GRM2, HPSE2, IL6ST, MYL10, ACVR2A, ALDH1A1, SEMG2, FCN1, RUVBL1, KCNJ8, OLFM3, EML3, PSEN1, CRH, KCNIP1, PSG1, STAG2, COL8A1, GSTM5, ZSWIM7, ESAM, ANAPC5, MNS1, FER, TGM4, UBE4A, GPSM3, SLA, KCNIP2, P2RX7, ORC6, PGM5, GABRB2, CNGA1, PLA2G5, MED30, GPRC5D, L3MBTL1, VGLL2, PRPF19, MYZAP, COL26A1, WNT5B, KDM1A, GPR17, EPS8, RIN3, ACD, MAOA, PIK3CG, MYC, SULT1B1, UBASH3A, ENOX1, C4BPA, CD79A, GHRH, P2RY12, CENPA, ACTR2, GCGR, HSD3B2, TRPM2, PAX5, DCLRE1C, HMOX1, AUP1, WRNIP1, MC2R, NEB, FLRT3, CHRNA4, GRIK1, IL1B, NEDD9, EHD2, ITGBL1, PCDHB6, VIP, COL5A3, AURKA, BCAN, CHST9, MC1R, LYVE1, DOCK5, MMS19, SLC1A4, FGF21, DTL, NOS2, CALB2, FUS, FCER1G, UBE2D2, TFPI, EDNRA, SERPINB2, ESCO1, SIRT2, FOXC2, CHRNB1, GJC1, SELP, PARP1, TRAF6, SUV39H1, CD160, WFDC10B, HTR1A, STK35, FRAS1, CTSG, CDKN2B, ZRANB3, TLR8, SENP6, NMUR2, IL3RA, NUP107, ZNHIT1, PCSK4, BCL6, GRIA4, BCL2L11, CD302, EZH2, ERCC1, SV2C, LRP1B, SULF1, DOK2, TP73, KLF15, SEMA3C, CBLN1, TP53BP1, MTBP, FLT3, HCRT, NID1, KIF14, IL18RAP, FEN1, TRAT1, BUB3, RGS4, LYST, GPR4, E2F5, CHRFAM7A, TFDP1, CD177, SMC4, PLA2G4A, SPSB2, CENPQ, KIF4A, CFI, PCGF2, LPA, FAT4, CNGA3, SH2D1A, TIRAP, F2RL3, TRPC4AP, MAPK7, LPXN, C1R, GABRA6, ARHGEF11, RAD54B, FBXO28, PHLDB2, UCN3, TDRD12, MSX1, CD163, IL9R, B3GALT2, IGFBP5, CLDN22, DNASE1L3, S1PR5, ZWINT, CBX3, ADRB3, BTN1A1, ACTG2, DCAF11, C2CD3, CTCF, YY1AP1, GNG2, SIRPA, RHNO1, BRIP1, ABI3BP, INF2, ANXA6, TGFBR2, GPBAR1, CKS1B, CABIN1, SCN2A, GCSAM, DYDC2, ARRB1, MND1, TRPA1, CDC6, DERL1, SCNN1G, KLHL25, CDH22, B3GNT3, ASIC1, DST, TRHR, CCNE1, NTSR2, MPL, UBE2L3, DSC1, TMEM63B, CTNNA3, CPT1A, CACNG4, EVA1C, CD209, TRIP13, UNG, FGF1, LBX1, ICAM1, SMOC2, FANCD2, DRD5, RIMS1, CD300A, LY6G6C, KCNJ13, TSPAN32, DYRK2, PLRG1, ACTL6A, AKAP6, MYH14, DCAF7, PCDHB15, MYO19, LILRB2, MTURN, FCRL5, ATRNL1, CD2, CD47, MSH2, KAT2A, GPC3, CSNK2A1, F2RL2, PIK3R6, PTGDR, NUDC, KIF18A, KANSL1, SAXO6, ADRA2A, LAMB1, ADAM21, PRSS1, NID2, FOXO1, CHST3, SPP1, SYT11, SOX8, POFUT3, PRKCQ, MTUS1, SIRT6, B3GAT1, PRG4, DCAF12L1, RDH10, MYLK3, MPV17, CYSLTR1, HSPG2, RAB11FIP3, GPIHBP1, LRIF1, GPR68, TRPC1, DPY30, SIN3A, SKA2, GRM6, DNMT3A, TGM3, SCART1, DHRS9, UBE2N, MYH1, SEMG1, HTR2B, C4A, BUB1B, MCM6, CHRNA10, PNPLA4, RBPJ, TMC8, XPO1, KCNT2, SLIT2, PDS5B, NEK8, SNAI2, STAC2, ICOSLG, ABHD17C, MARCO, SCG5, ACE2, ALPK2, NUP85, KIT, KCNJ11, BRD8, PIGR, ANGPTL2, CACNA2D1, SMC1A, NCAPD2, LPAR2, WNK1, PROS1, CFH, CPLX3, HMCN1, CYB5R4, SLC7A8, ZFPM2, NPFFR2, YWHAE, PLCG2, MYBL1, AMHR2, SETX, AANAT, ITLN1, HLF, FGA, ALDH1A2, GJB4, ZG16, STAB2, SAMHD1, ZACN, IHH, MPZ, CHRNB4, ABCC9, CXCL6, DERL2, TNNI3K, SASS6, SPINK5, MSR1, TRPV3, ADRB2, GNB4, FIGNL1, CYP2C18, AQP9, CACNA1S, MSH6, CYP11B1, THOC2, RAET1E, PAFAH2, SOD3, SPAG5, GATA6, ITGA9, PIWIL1, RCSD1, CORO1C, IL17RB, SNX9, CSF2RA, GABRA4, TMC6, C1QC, TARDBP, ROR1, CENPU, DCHS1, NAA50, SGCD, RAD52, CDC25A, CAV3, POLD2, KIF22, GINS2, FEM1C, HSD3B1, MNDA, HMGA2, GPR137B, PVR, CXCR2, KCTD16, NPNT, UBE2J2, TBC1D10C, TERT, ALMS1, TACR3, ALDH1A3, NUP62, TUBG1, LAMA5, HTRA1, THRA, DTX1, RASSF10, DNM1L, CSF1R, CYP4F11, KCNN1, TBX3, SERPINA10, TUBGCP2, ECM2, H6PD, P2RY14, HRH4, LEPR, ITGAM, RAMP2, HTR1B, NUBP2, HJURP, DCUN1D5, MYOZ2, NNAT, MAP2K5, SCARA5, TOP2B, NOTCH4, IL36R, HBE1, THBD, TUBB, SCN10A, CD83, GHR, FZD7, FHL1, DMD, AOX1, HAVCR2, DCUN1D1, SLC24A2, TREML1, PTPRD, CDON, GABRG1, AKR1B10, CTDP1, CDH24, HPX, XYLT1, VIM, KIF23, GAR1, TRRAP, IL1RAPL2, SMARCAL1, CD1A, BID, HTR5A, TNC, GEN1, BTK, PCDHGC5, ALDH8A1, CCNE2, MED1, CDK13, RNF144B, PGLYRP3, SKP2, TAAR9, EPHA1, COLEC10, CHRNA3, LRP2, CSF3R, ECT2, SEH1L, MCM7, PPP1R12A, HDAC1, APBB1IP, NCAPG2, KIR2DL4, FBXL14, GABRA2, WNT4, KATNB1, EI24, MYOC, C1QTNF3, HSD17B2, PCDHB3, GABRB3, CLDN14, CDH11, TRIM24, UTS2R, PIN1, RTN4R, TRPC5, PHB2, PALB2, MLIP, DLG2, LTB4R, NUSAP1, ZC4H2, STAG1, UBE2A, CAV1, PLCL2, PRKAR1B, SCN5A, NTRK3, FCGRT, ILDR2, CASR, KIAA1614, ADH1B, ERN1, SUMO3, DKK1, LCMT1, ORC4, MAG, RAP1GDS1, CD276, TNKS2, FMO4, SPIRE2, EXOSC3, IL15RA, MIS18A, CCL16, TNF, PLA2G2D, FMO1, KCNJ2, CCL2, PHIP, SUV39H2, TMEM150C, STXBP5L, KIN, TYRO3, CALCRL, FBXO45, EPHB6, PCNA, PGC, TFPI2, PLXNC1, TLR2, RBBP8, BPIFA1, EGFR, MTFR2, PTGER3, F7, VCAM1, PPBP, TNFRSF10D, SDC1, HNF1B, NEXN, SMPD3, PIEZO2, HMGB1, DCUN1D2, LRFN5, XCL1, SIGMAR1, SH3GL1, MCM4, AJAP1, DDB1, CHD3, PTPRN2, IPO4, CD80, MED31, UMOD, TCF7, CLEC3B, RBCK1, FBXO2, SEMA7A, ARID2, NCS1, CDKN2A, IFNG, GALNT5, GRIN3A, IFNA21, ADORA3, COL9A2, NDST1, PRELP, DRD1, NASP, RHBDD2, CD14, ARG1, SNAP91, ADAM30, FBXO6, RIPK1, UBE2C, PPP4C, MOSPD2, TRAF2, MAGEE1, SS18L1, ARIH1, GPER1, CKAP2, TCF21, LAMC1, SACK1D, GLG1, SERPINB5, PF4, BMP2, WFDC11, CCDC78, CHMP1A, GRPR, TRIM37, MMRN2, CLDN1, TRAPPC12, SPAST, CEACAM3, CDC5L, GRIN2B, HAMP, RAD21, SERPIND1, RXFP2, PRL, NLRC5, CCL13, ANXA8, APEX2, STX2, MAS1, PRIM2, ADAMDEC1, ANGPTL7, PRKAG3, TRH, PTPRN, FAM161A, YWHAG, YWHAQ, AQP2, PCM1, SPX, BST1, PEX5L, KCNAB2, DEFB4A, LAMB3, MTM1, SPSB1, DUSP1, RMI1, PDE4B, IFNL1, CLDN15, SRGAP2, GRIN2D, CLCN5, SCN11A, NCAPG, KCNK6, RCC2, AQP1, BEST2, TOP2A, TLR1, IGF2, YWHAZ, CTSF, LACRT, PCDHGA9, CCNA2, TNNC2, DSN1, ST3GAL3, LAMA3, GZMM, PTGIR, CHRM5, NPRL3, KCNE1, CCR6, MAP9, CHRNB3, CCL27, P2RY1, CD300LF, HABP2, NMB, NTN5, LIF, CBLN4, ANAPC16, CCNB1, BORA, IFNE, PSMG2, BRCC3, CD4, S1PR3, DUOXA1, SPTB, CD99L2, BRAF, TIMP1, CACNG8, IL21, NRGN, CAPN10, TOP6BL, ITSN1, EDNRB, CTSC, TTYH3, FOLR2, ITGB7, AXL, CYP11A1, RUVBL2, CHRND, CLCNKB, BMP4, NLRP2, AGTR1, SCN1B, IFNA17, CEP131, SLC17A3, WDHD1, SMC3, TTR, AURKAIP1, IL16, MSC, RTN4RL2, TIMELESS, GNG11, KCNMB4, CYCS, CYP2B6, FPR1, BPI, PLA2G2A, VSIG4, RARB, SBSPON, SMC6, NOS1AP, JAM2, MGP, GINS1, AMIGO1, APOA4, CDK1, ADAMTS2, ACTN2, TNN, REPIN1, ADD2, NELL2, GLRA3, IFNA1, MYOG, SPC25, METTL3, NLGN4Y, ITIH2, MAD1L1, PF4V1, GFRA1, HSF1, STX3, SLAMF1, CCR1, C5, NSMCE1, EGR1, TSPAN17, GABRA1, KLHL20, CENPK, NALCN, CYP4F2, ABCB1, PHC3, CDCA8, ADORA2B, P2RX3, F2R, EPHA8, PDPN, S100A9, KCNAB1, SIRPG, IL17F, UBE2S, MTTP, FERMT1, NPY2R, ANKRD39, TRAF7, UBR3, CACNA1F, DISP1, DSG4, KIF18B, CACYBP, CLIC2, LTBP4, LY96, RAB11A, SLC25A5, FGF2, ANAPC4, CFHR2, RAD51AP1, COL6A3, DCN, PRC1, FBXL19, TAAR2, GPSM2, TREM1, PTPN23, CHRNA1, ATM, ITGA6, ID3, ECE2, HTN1, MET, EFEMP1, PPP1R12B, HSD17B6, OGN, SPOCK3, SERPINB8, CBX5, CEP68, PLEKHA4, BRAP, INSL3, RANBP1, ROBO3, APEX1, KITLG, SLC4A8, PELI1, CMKLR1, KNTC1, ICA1, CDC25B, FBXL16, CNGB3, RMDN1, CUL3, LIPI, FOXH1, SPTA1, KIF20B, TPBG, IK, P2RY13, HAUS3, RHOH, ADCYAP1, CEBPB, DCBLD2, WNT5A, GABRQ, GID8, CR2, SCN7A, LTBP2, UGT1A1, DNASE1, TPRKB, GABBR1, CLEC14A, GATM, RNF31, CYP27B1, C7, CCR2, ANO5, TNFRSF10B, SRC, LRPPRC, NAA10, TTK, NLGN4X, CCNF, KLHL2, KLHL12, CHST11, EFNA5, EPB41L4B, FGF14, CSNK1A1, HEY2, UBE2L6, LMOD2, CEP76, TGFA, CNOT7, TMEM176B, GNGT2, CLCA2, KCNJ5, CSPP1, TAAR8, INSR, HBD, PARPBP, PSMD14, MSH3, CENPM, SLC22A11, SLITRK3, NUP133, ANAPC7, CFD, LILRB1, PRR14, PKD2L2, NECAB2, MCMBP, AHCTF1, ITGA7, GALNS, COL4A1, ITGAD, CGA, PLCE1, DHX9, SLC4A1, KLF4, KIF11, CH25H, NOD1, SKA3, ANK1, ZNF609, MYH8, ZNF580, RNF144A, ADRA1D, THOC7, VSNL1, CAV2, EPOR, CACNG1, NPBWR2, MMP24, SDC2, GABRR3, MAOB, PRKACB, PRKAR2B, CCDC80, TP53, CACNG6, F12, SH2B1, PCDHB4, TERF1, STX1A, RANBP9, MAGEF1, RNF4, SPICE1, ENDOG, NCAPH2, CAND1, PCDHGC4, REEP4, PMAIP1, TFEB, ABCC8, SPIRE1, FBXO32, SETMAR, CDC20, ENHO, CPAP, SLA2, NR1D1, F13A1, NOS1, CDC73, PLA2G1B, NPVF, CDHR5, PCDHB11, ADAMTS5, NDC1, SSB, KCNC3, CLEC7A, TGFB2, PLA2G6, FOXJ1, GNG7, TEK, FFAR3, VRK1, HTR1F, CCL25, AIRE, S100A8, LRWD1, KIFAP3, FRK, OMD, NHP2, KATNAL2, KCNK3, CHUK, KCTD5, PLG, PERP, RNF138, VLDLR, ITGB4, GNA14, RGS2, SPPL2A, FXYD4, NAA60, HBB, MEGF10, SH2B3, CKS2, PPP4R2, EFNB3, SUSD4, PCSK1, XRCC5, VAMP7, CPN1, AKAP8L, POSTN, DEFB104A, P2RX2, BPIFB2, SPIN1, SLITRK1, JAM3, DYNC1H1, HOXD9, FGR, CCNB2, STIL, SNCAIP, RTBDN, DCAF13, SLC7A9, ITGB3, DEFB118, MEF2C, DSE, BRD4, XRCC2, PKP4, DNA2, NIPSNAP1, IFNB1, SMCHD1, MESP1, FBXL6, KCNK13, TLR4, AP1G1, DYNLL1, TMC5, KEL, ATR, ATG3, GATA1, CLIC3, SRPK1, IL23R, CKAP5, LAMC2, MCOLN2, F5, EDN1, KCNV2, HTR1E, ZWILCH, NCKAP1L, CCR5, ASTN1, MYL5, UCHL5, CACNB2, COL4A3, ANXA5, GPNMB, KLHDC3, FBN1, SEMA4F, GATA4, DCD, CD1B, ULBP1, SGCG, PCGF3, CCL5, IL10RA, NIFK, CALHM2, ANO7, LAMA4, PHF6, LIN7B, FBXO4, DNM3, SLC9A1, PTGFR, RARRES2, TSPAN8, UQCC2, TPX2, LRP5, TTL, JAK2, FBXW5, HMGB2, LSM14A, NDEL1, DMRT1, GDF9, PARP2, TGFB3, CD200R1, VAV2, GPR35, IL17RC, ANGPTL1, BANF1, SYT1, RNF19A, OPRK1, PKD2, FMO2, IGF1, NSMCE4A, IFNA10, RRM2B, XRCC1, PPP3CB, SLC1A2, CCL14, ARRB2, GPATCH3, DOCK11, EMILIN1, CNR1, RAE1, KCNH6, AIF1, HTRA2, EMB, RPA1, CSF1, GABRA5, GLP2R, LMNA, KCNS2, OSMR, NPY1R, KCNJ15, REG3A, MCM5, REST, CD36, KIF2C, FOXL2, CYP2E1, AGTR2, MYOCD, ADH1A, SPARCL1, COL11A2, B3GALT1, C3AR1, KCNB2, TRPM6, UNC13B, HCN4, HNRNPA2B1, NUCKS1, NDE1, RNASE6, LGMN, MYBPC1, VPREB3, PDGFD, CYP3A7, BIRC5, MCM3, PODN, CPSF6, KCNJ1, AKR1C2, GPR183, GABRB1, TYROBP, GCNT4, C3, NDFIP1, CCNB1IP1, FBXW4, HCN3, DCAF4, TLR3, GP1BA, AMOT, PRKDC, NLGN1, CRHR2, CIAO1, PPP2R5A, SDCCAG8, NUFIP1, ANLN, CD40LG, CYSLTR2, TIPIN, HTR3C, DSC3, GPR62, KLRD1, PDGFB, CFTR, KLHL24, SPOP, GALP, GPR84, FCGR3A, PTPN11, DNAAF1, RGCC, CNTN4, CCNA1, SYT7, KCNH8, MAP3K12, FBXO5, HFE, KCNG2, APOC3, SUDS3, P2RX1, COMP, CPQ, BMPER, DNM2, MFAP4, CNTF, CUBN, NEK2, SFR1, ASIC2, PLXNA2, MX2, KIF2A, DDR2, CLN6, RYR2, PDLIM5, INO80E, NCR1, CD82, CNIH3, CASP3, PPP1R13L

Column: mmc5.xlsx-Core_gene_hs_GSE66957_p-gene_symbol; mmc5.xlsx-Core_gene_hs_GSE66957_p-ensembl_gene
Genes (1615): TEP1, STYK1, CADM4, COL4A2, GABRE, LRRTM4, BUB1B, RNF26, TUBGCP4, SSTR2, FBXO32, JAGN1, TRIM21, RNF20, E2F2, SLX4, KCNC1, CASP3, RSPO3, SLC6A2, PAK1, PPP2CB, RANBP9, FGFBP1, GGCX, EZH1, KIF11, CLDN4, STAB1, P2RY1, BLOC1S3, CRHR1, KCTD16, GPC6, KCNV1, TNKS2, PAFAH2, GCNT1, VWA1, GEN1, MCHR1, TAPBPL, GDF15, CDC7, CCL2, CYP2C18, IL2RG, EPHA10, COL6A2, LIF, CHRND, PDGFC, PF4V1, CENPP, KEAP1, KCNH1, CYP2C19, DSCC1, CDC25A, AMOT, IRF1, POC1A, UBE2D4, CR1, FBXO5, TRIM55, DYDC2, NEK2, CENPT, TAAR8, MC2R, ANXA11, GBP1, NRCAM, CUL2, PLOD3, LZTR1, C3, CTSS, LIG4, HAUS4, GLP2R, MAP9, CCL4, COL9A2, VEGFC, NEDD9, KNTC1, GPR50, MCM2, ZER1, KCNK7, KLHDC3, SKAP1, GABRA2, XRCC1, CYP2B6, ARIH2, PVRIG, PIEZO2, NHP2, FRY, ORC3, HSPA2, ATF7, DAG1, CD209, COL15A1, EME1, PEX19, GRIN2D, MAPK15, CD34, YWHAH, ADRB3, RB1, KIF23, NOD2, SAMHD1, KAT7, KCNJ3, TUBGCP6, BSND, PML, P2RY14, KIF20B, NEK9, COL6A3, LYST, PSEN1, DAXX, CRBN, RNASE6, ITGB5, SEC14L1, NPLOC4, DGKI, TGM2, CCT8L2, NGDN, COL1A1, FADD, EML4, GNRHR, MERTK, TMEM176B, NCKAP1L, DCAF10, SHISA5, GALR3, LRRTM3, MC3R, SCRIB, FBXO21, PDE4B, NOD1, ADRB1, GJD2, TRAF3, PTPRS, BCOR, ANGPT2, KLRF1, E2F1, NUDC, CD40, SLC6A11, GOLGA2, PYCARD, PLXNA2, NAA10, FBXO6, GRIA3, UNC119, KCNU1, PPP1CA, HECW2, SIN3A, CEL, PTPN7, AUP1, PPL, KCNK10, CTSD, PEF1, SPINK5, RBCK1, INSR, FBXO9, SYT11, PCOLCE, UGT2B10, GH1, DDB2, FSHB, ASTN1, PTPRC, CCR2, ORC6, WRN, DGKA, POLR2B, THBS4, TLR1, SLC8A3, BIRC5, TMEM201, TACC3, WDR73, TRAF4, EGFL6, P2RY6, KRT18, COLQ, MFAP2, LCN2, MDK, ESPL1, DERL1, F2RL1, LTB4R2, GIPR, KIF4A, ERCC1, DCAF17, PIGR, CACNA1I, RTTN, CD27, RNF7, SHARPIN, BST2, S100A9, BCAP31, SMG6, ADH1A, KCNJ9, SHROOM4, ANAPC11, TFDP2, IGSF9B, MCHR2, CLCA1, CHMP4A, RASA3, TRPC4AP, CCL8, CHTF8, KCNH7, SOD3, SLC1A6, RNF31, RMI1, ADH4, GSTA1, PPP2R5C, LRRC26, TSLP, MEAF6, KIF3B, TYROBP, IL31RA, CACNA1A, GRM2, LRRK2, GSK3B, KCTD13, SERPING1, SNAP25, GABRQ, CNTRL, RNF40, CHMP4C, SPSB4, EPPK1, GRIK1, COL8A2, BRIP1, GHRHR, CDKN1A, CXCL10, LAMB2, TRPM1, CCL7, TREM2, LAMA1, C2CD3, KAZALD1, WFDC2, MYC, ACD, PLK4, CHRM4, TMEM176A, TOX4, RXFP2, SFTPD, CDK4, S100A4, CD14, CCND2, MATN2, PLEKHA4, SMC4, NMI, ODF2, CDC14A, CLCA4, L3MBTL1, DRD3, CFDP1, MAD1L1, NCCRP1, CYP1A2, CRHR2, KIF22, GALR2, CHFR, TFIP11, TSPAN17, CNGA4, UGT2B28, HAUS7, CHRNA3, GRB7, SASS6, ABHD6, TTC28, PCDH8, MIS18A, NLGN1, RCC1, PDE3A, TSHB, GABRP, PCNA, KCNA4, LY6G6C, NFE2, PLK3, TRAF7, FGF18, DLG3, SPAG5, SCN2A, KCNK16, BBS4, CD82, CALCR, PADI2, CEP19, KCNA10, NPBWR2, AQP2, FBXL15, CCNF, SPA17, CENPW, GRIN2A, COX10, IL18, CCP110, PCGF2, RAE1, TRHR, CTSZ, KDM4D, HCN2, S100A14, IGF1, ERCC2, GLP1R, NOX1, KCNK9, GRIN2C, WDR26, HSF2BP, MX1, CDC16, WAS, LIN7A, CKAP5, XRCC5, IL11RA, CHMP1B, MC5R, DDA1, AQP12B, PLAU, PPP1R10, DRD5, HCRT, MFHAS1, CTDP1, DHX58, DCAF16, TRIM27, PHF2, SEMA3B, PRKDC, CENPN, IL12A, SSTR3, SDC3, PGM5, CDH5, GABRA5, THSD4, ADORA1, SHC4, BDH1, SPIRE1, AQP8, A2M, GRIN2B, SIRT1, SLC16A3, FBXO2, KAT2A, TINF2, LAMA2, SSTR5, SMCHD1, ASB1, HRH3, JUP, FKBP10, LYN, NUCB1, ARRB2, CETN2, MMRN2, HCRTR1, ERMAP, CHRNG, ZYG11A, GPRC5B, GRAMD1A, LRRC38, GPR84, SLC24A2, HTR3D, OTOF, RHAG, SCN10A, RIMS1, ZNF276, WFDC1, IKZF1, BTNL9, CDK5RAP2, NR3C1, AVPR2, CDCA2, CCDC8, GJA10, ITPR2, PRLR, CNGA2, GABRG2, TNFRSF11A, LRP1, CBX8, CDH10, TPX2, ZBTB46, CDKN2C, TAOK2, CEP250, SCN7A, CHRM3, GRIA2, TRPM4, S100A7, BAX, ROR2, GRHL3, LY75, SESN3, NPBWR1, SSTR1, AQP7, CD55, MIA3, SLC7A10, ANKLE2, GRIK2, COL13A1, TP53, CACNA1E, ITIH5, MYOZ1, HTR3E, NDC80, DCTN5, CDH3, SEC13, CCNA1, CHRNA2, RECQL5, PLXNB1, AGER, TPBG, KCTD8, ERBB3, ZBTB7B, AP3B1, CACNG3, CCNA2, TERF2, CNR2, CXCL16, TRAF1, EPYC, CHUK, KCNV2, BTN2A2, PIN1, FBXW11, LGALS3BP, SERPINA3, CD247, ERBB4, CHD3, CLEC7A, C5AR1, GPR37, SSTR4, CD9, VAV3, MMS19, PRKD2, SIRT2, E2F3, SUMO3, KLHL3, KCNAB3, ZSWIM5, DCTN1, PTK2B, GRIN1, SLC26A8, NAA60, LRRC52, CDK1, CENPE, HMCN1, P2RX4, HRH4, PLXNA1, SESN2, ITPR3, CENPK, PLCL2, PHC2, ZBTB48, COMP, TRPC5, CSNK2A1, GABBR2, CACNA2D2, CNTN5, CACNA1C, FES, CLDN17, BTN3A3, SUSD4, MIS12, RNMT, PKN1, CYP3A4, TNFRSF12A, AURKB, CREBBP, P2RY4, AAAS, AKAP8L, GRM3, TAAR1, PTN, MAPK14, SP100, GRIA4, VTCN1, SMAD4, S1PR5, P2RX3, FBXO44, EDIL3, CUL9, FANCM, FBXW8, EPCAM, EPHA2, SMC1B, COL12A1, SLPI, CENPA, ITGA7, ORC4, UVRAG, THY1, MUL1, REC8, NSMCE1, EP300, PRKACA, PKD1L3, RRS1, MGP, NUBP2, F11R, THOC2, MED12, SPAST, AQP10, SIRT7, PMF1, BEX4, MTFP1, CBX4, KLHL22, ORC5, GPR160, MCAM, ABTB1, CXCL6, NOAZFP, ESAM, DCAF4, PLVAP, LRFN2, DCAF12L1, SLAMF8, FBXL6, KLK7, MAS1, UBXN2B, CEP135, GSTA5, HTR3B, FIS1, EMILIN3, PDS5A, STX1B, NMUR1, MST1R, KCTD5, IL1B, CSNK2A2, CCL28, ASB12, CYP2C9, ADAMTS2, TMEM38B, DCC, HPX, CUL7, LRRC4C, CHAMP1, GRIA1, DNM1, ZNF618, DNA2, TMC1, MMP1, TP53BP1, CHRNB4, HBEGF, HIP1, CCL3, ALOX5, RMI2, MEN1, ARHGEF10, CHRNA10, HCN4, NRARP, CACNA1S, AMFR, CDC25C, CFI, PRKCH, KCNH4, SPHK1, HAVCR2, DSN1, PSMG2, APBB1IP, P2RX7, RAD17, PTTG1, CUL3, TRPC6, NUF2, OPRD1, ADAMTS9, ACVR1B, KCNG2, CNTROB, OBSL1, NTNG1, BRCA1, PLEK, AKT1, SMC1A, MTOR, GRIN3A, HAUS8, ENTPD1, CDKN1B, TERF2IP, CACNB1, FBXL2, SPSB1, PHIP, VEGFA, BOD1, S100A8, CDH13, SETX, CD79A, SYT6, CDKN2D, ADA, NPR1, CENPO, CYP4F11, KCNA1, PMAIP1, F13A1, PSMD13, DOCK8, RNF8, ITIH4, TOP1, SHANK2, PIK3R5, EHD1, CCNE1, MAU2, ABCG1, CDC20, WRAP53, HORMAD1, MAD2L1BP, CAPRIN2, C1QTNF1, CENPB, FZD7, MIP, THOC7, PKD2L1, SLITRK1, EML1, SLC11A1, DMBT1, CD33, LOXL4, CEP192, FBXO38, CD8A, MX2, IGFBP3, SUN2, GRID1, CACNB4, DTL, CD1D, TPR, CAND1, GABRA4, BRS3, PDGFRB, DDB1, SMARCAD1, F2RL2, PLXNB2, KCNS2, RANBP10, MUSK, FRAS1, DPYSL3, RPA1, ITGA4, DCLRE1B, SERPINA5, OPRM1, APEX1, OLFM2, KCNA7, HTR7, FSHR, CSF2RB, HTR1D, UPF1, MSH2, S1PR4, PPP2CA, RNF144B, APBA1, NDEL1, SPSB3, CENPF, FOXJ1, TOP6BL, INO80, BORA, OTOP1, DIS3L2, CSF1, CKS2, CSF1R, ZBTB17, KCNH3, KCNH6, CBLB, MCM4, GBA1, FBXO7, NOTCH4, NTN1, RNF19B, FGR, FLT1, GH2, IL1RAPL1, KCNA6, FCGR2B, BTN3A1, TFPI2, STAG3, HSD3B7, RAD1, COL4A5, TRPC7, AGRN, GLRA1, COL2A1, LRP5, PEX11B, HTR2B, TOM1L2, KIF14, FARP1, CCND1, MCM5, EPHB3, CLCA2, GABRA3, NEK11, CHRNA6, SYVN1, CHMP1A, CDT1, LPAR4, TAAR5, SRC, NUDCD2, MYD88, E2F4, SHISA9, KCNK3, PRKCQ, PRSS1, GCGR, DYNC1LI1, CRELD1, PTGFR, SAXO6, TXK, CACNG4, RHOG, PARP3, KCNQ2, PARD6B, SOCS1, CDH8, SERPINA1, LRRC32, PTPRF, CD4, CD3E, ABCC4, ENPEP, ELK3, HTR2C, GRM5, TGFB1, EMILIN1, VSIG4, KATNAL2, GJA3, COL4A6, PLK2, SPOCK2, PIAS3, F2R, OLR1, VIPR1, MAP3K12, LRWD1, WWP2, MDM2, KDM1A, FBXO31, UBE2L6, SUV39H1, SKA3, FPR2, SDC4, POT1, PRC1, GHSR, HRH2, CCL19, VWF, IFNAR2, GJC3, ATR, SERPINE1, C6orf89, IK, ANAPC5, ORC2, ST6GAL1, LTBP2, FCGR3A, TEK, ANAPC7, SFN, CUX2, RARRES2, CNTN6, TACR3, TRAF2, FAM110C, CD86, TIE1, VEGFB, NUP43, UBE2C, STAG1, RING1, KCNJ13, LILRB4, GAR1, SH2B1, RYR3, EPB41L4B, THOC1, SLC5A8, DYSF, KRT6A, GABRB3, FAM110A, BCAS3, LHCGR, RPH3A, AGTR1, C3AR1, AURKAIP1, LTB4R, DGKB, EFHC1, ADORA2B, SERPINB8, CXCL17, FAS, CNR1, ITGAM, PCGF1, ADCYAP1R1, INPP5D, SCNN1G, TRIM37, SCARA3, PPIL2, PTPN6, CALHM1, PTGER1, EDN3, UTS2R, TDRKH, AKAP8, ARC, PTPN3, MCM6, NUBP1, GCC2, FBXW4, KCNJ5, F2RL3, IL17RB, OCLN, PLEC, CXCL14, MTNR1B, CX3CR1, BEST3, HTR6, C1QA, RPA2, DCTN2, TMC2, COL4A1, THOC5, ITGB4, GNB2, HTR2A, CEP44, FOLR2, SYK, ATF5, TOP3A, DCAF6, ITGB7, BMP7, CHRM5, KIAA0753, CHRNB3, MAFB, FBXL19, LCMT1, DEFB1, HDAC1, KIFC1, MCPH1, IGSF11, FEN1, CPT1C, LMTK2, PLA2G7, ADAMTS13, TLR2, KCNK12, TRIL, BUB1, DPY30, ASPM, PKDREJ, BDKRB1, IL10, HCRTR2, S1PR2, PDCD6, TRPM2, CD300A, SPARCL1, HPS6, SEZ6, ICAM1, UGT2B11, NRXN1, KCNB2, KLHL13, ROCK1, FCRLB, SLC6A3, MED30, SELL, NSMCE2, CACNG8, ERCC4, CTSG, APLP1, SLIT2, CDKN2B, FBXO43, CHMP4B, FASLG, DGKE, NPY5R, EML3, UBE2S, PCM1, HCN1, CD68, TRIP13, SMOC2, CD274, XBP1, GRIK3, TLR3, CBLN1, CACNA2D1, JAK3, CDK2, BMP4, APOE, KATNB1, COL18A1, MMP12, ACTN2, IL1R1, NCAPD2, FBLN5, TOPBP1, RIPK3, FBXW7, RBM14, WRNIP1, DCTN3, CLPTM1, SCGB1A1, FGFR2, SS18L1, POFUT3, ADAMTS15, EZH2, PRL, GJD4, C1QC, ADAM17, COL23A1, DDR1, SLC1A2, GJB4, DRD1, HTR1A, FBXO28, CTHRC1, FBLN1, RNF144A, CIB1, PSRC1, TUBGCP2, KLHL2, GRID2, PRKCZ, PTK7, IL18R1, CHRNA1, ADRA2C, CEP95, MTNR1A, MXRA5, PCGF3, MIEN1, NOTCH3, EFEMP2, LAMA5, STXBP5, ATRN, CEP72, MFAP5, MAEA, CATSPER3, FLOT1, FCGRT, NLRP2, CILP, FBXO33, SLITRK3, MCM3, TICAM1, RANGAP1, CHRNA4, MED11, IL17RD, NEK6, ARIH1, DET1, REEP3, DCAF12, FPR3, MED1, KLHL15, BID, KCNJ6, KIF2C, UBR3, GABRR2, BTC, FANCD2, DUOX2, DSP, MED20, SPON1, PCSK6, CACNG5, FGL2, CDON, CHRNE, SCN1A, RNF19A, PLSCR1, COL3A1, WNT7A, THOC6, MSR1, KIF2A, CCNG2, CLDN1, PPP1R9B, CASP9, ABL1, MR1, SPP1, CCDC78, AIF1, TMEM67, PANX3, ZNF675, PIP5K1C, RECQL4, MCU, DOCK9, EPHA4, NETO1, CATSPER4, TUBE1, DDHD2, CUL1, BANF1, PPP2R5A, CACNG2, VDR, CTC1, FBXL14, KCNQ5, TIPE2, SPICE1, GSN, SCN4A, GREM1, FXYD4, C1QB, P2RY8, CLDN3, PHF13, SRPX2, HTR3A, KCNA5, SLC6A5, GABRB2, AAMP, SPDYA, TAAR2, ABCC8, KIF18A, DMRT1, GABRR1, CCNB2, POLD1, UBE2J2, PKD2, SLC8A2, KLHL20, METTL3, RGS1, STUB1, CNTN2, SLC7A9, SCTR, FBXL12, GABRG1, CGA, E2F5, WNT2, FMOD, EID3, DOT1L, FBXL16, BTRC, DPP4, PTGDR, RASSF2, MSH3, SLITRK5, CCL5, LAMA4, NCAPH2, CD6, ALMS1, TAAR9, GABRA6, TOP2A, TMCC1, MATN3, FLNA, NUP62, NLGN4Y, CD300LF, ITGA3, HTR5A, CCND3, RBL2, P2RX6, CEP68, DUOX1, CEP63, ARL8A, LTBP3, ANAPC1, NID2, ITGB8, ATM, CYP3A7, CPLX3, MND1, SACK1D, C11orf65, KLHL24, GPSM3, TNF, KCTD2, TRPV5, HRH1, FBXW5, PLCG2, NLRC5, CSF2RA, FBXL18, HDAC8, CDC45, NUP85, FBXO25, PERP, SAMSN1, MTBP, CEP89, CCKAR, PCDH17, ANK1, PLXND1, CHRNB2, CD163, HK1, NUP98, CEBPB, CCDC61, BTN3A2, CSF3R, NCAPH, SLC7A7, CD200, THBS3, LAMC3, GRN, PREX1, TMC3, CXCL11, NAT10, CDC25B, LCP2, TTK, MMP7, RHBDD2, KCNIP1, SHANK1, PLA2G4A, EME2, KLK5, PRLHR, PRMT5, GADD45B, PDGFB, DCAF11, SLC24A4, NMBR, TOM1L1, LAMA3, STEAP3, IL17RA, BCL6, MLNR, EGF, ACVR1, CCRL2, CDKN1C, POGZ, SHANK3, FGFR3, SPSB2, KCNK4, KCNJ15, COCH, CXCL13, KCNA2, ZNF207, ARNT2, CDC23, NUP133, RRM2, EPOR, POC1B, TGFA, GSG1L, TM7SF2, AHR, OS9, GLIPR2, FOLR1, CXCL5, NR1H2, AVPR1B, GRIK4, SERPINF1, PARD6G, ZNF580, TLR7, CD74, ACVRL1, SAC3D1, L1CAM, MYOF, CDH1, GPR35, CYTH1, ERCC6L, IDO1, PPP2R1A, COL9A3, PRELP, KLHL8, IL6R, FCER1G, ZSWIM4, SIRT6, CEP85, PLG, KIF18B, PECAM1, DGKQ, CNGA3, PRKCD, TNFAIP1, WRAP73, ITPK1, THADA, SCN3A, GPR4, CACNA1B, NDE1, NAA50, HTR4, KCNF1, CDCA8, TCTA, HTR1E, LAPTM5, HSF1, LEP, CALR, PELI1, MUS81, BCAM, LOXL1, AEBP1, NR1H3, CDKN2A, ESYT3, AXL, AVPR1A, HTR1B, ERBB2, GABBR1, NTSR1, NCAPD3, CXCL1, KCNK18, C2, UBASH3B, CCNB1, MARK4, GRID2IP, DLGAP5, DCUN1D2, HELLS, IL15RA, DTX1, NLRX1, CFB, CREB3, TRPM5, CTSH, MLH3, IRAK3, ENPP4, RNF217, KCNG4, DCAF7, KAT8, EPHB6, ECT2, DYNC1H1, UHRF2, SSX2IP, MST1, IL27RA, NPY2R, CD24, EGFLAM, DCAF15, PTAFR, HCK, ANKIB1, PPP2R2D, FZD4, CD3D, KCND3, DCAF5, PARP1, PLK1, LGR6, C1QTNF3, ZW10, RASSF1, IL10RA, CDCA5, APOA1, TSC2, GABRA1, CHRM1, GRM6, PTGER4, TRPM3, TUBG1, TTN, HTR3C, ITGB2, PLCB1, IL1RAP, TNFRSF1A, KCNB1, HAPLN3, SLC2A8, RET, GHRL, DYRK2, CYP3A43, TGFB3, EVPL, BCL2L11, CBLL1, CXCL9, FOLR3, TRAF6, SMAD7, COL14A1, FBXO4, RAD51AP1, COL9A1, TP53I3, CLASP1, FBN3, CNGB3, CX3CL1, MAD2L1, BAG6, SHISA6, GADD45G, NDRG4, CHRNA7, CIAO1, GPRC5C, MAD2L2, CCL18, KAT2B, CTSF, PRSS3, TP73, DNAAF1, GALR1, HAUS3, KDR, SOX9, EHD3, GABRB1, SEC16B, FAM161A, CHMP2A, KCNK6, PLXNA3, KIFC2, NUMA1, CBX2, UBE2D2, AQP4, NSMCE4A, KCNE4, KCNC2, CLCN1, EPHA1, OTOP2, KLHDC8B, CCNB3, GAD2, NSFL1C, VPS45, GABRR3, LAMC2, SLA, GAS6, KCNH5, PLAT, SORCS3, DCAF8, GPR183, CELF4, BGN, CLEC14A, LATS1, LRRTM2, ZWINT, MCM7, CEP152, PSEN2, LHFPL4, LAMB3, SLIT1, MLH1, CCL20, FGF14
